Paper: PMC7609060
Source: Rummagene, which extracts columns of genes from supplementary tables. Genes are given as human symbols even where the study used another organism, and not in the table's order.

Column: elife-59079-supp1.docx-0-Gene_Name
Caption: of each gene. The forward and reverse primers for each gene are listed in **Supplementary file 1**  Primers of the analyzed genes
Genes (24): ANKRD45, BGLAP, CACYBP, CENPL, DARS2, DNM3, FASLG, GAPDH, KIAA0040, KLHL20, PIGC, PRDX6, RC3H1, SERPINC1, SLC9C2, SP7, SUCO, TEX50, TNFSF18, TNFSF4, TNN, TNR, UPF1, ZBTB37
